Gene lists read by software from the paper's tables and supplementary files (Rummagene). Names were converted to human gene symbols, whatever the organism studied; row order is not kept.

Genes (44): KRT1 CCN1 TGFBI FSCN1 RNH1 THBS1 WASF2 ITGAV NRP1 ITGB3 LOXL2 BBS1 WARS1 ITGB1BP1 PDCD6 HSPB1 SERPINE1 SRGAP2 ADGRG1 ITGB4 ENPEP ITGB1 RHOB CIB1 KRAS MYH9 TNFRSF12A S100A4 BRK1 RHOC TF FLT1 RAC1 EPHA2 NRP2 PTPRB CTNNA1 TNS1 LGALS3BP HRAS RRAS CAV1 NUCLEOLIN ANXA3
Column: oncotarget-07-19709-s004.xlsx-Table_S3-Unnamed_3
Caption: expression in MDCKYBX1 exosomes, including signalling proteins (K-Ras, RhoC, Rac1, and H-Ras) (Figure 4a, **Supplementary Table S3**)

Genes (1113): MVP ATP2B4 ACTA1 SRGAP2 RPL27 RIPOR3 CDC42BPB CD9 CD276 PODXL C3orf52 EIF2AK2 HNRNPH1 GNAI2 CD99 RPS27A PROM2 EIF4A1 AKR1B1 TLNRD1 MAPK1 SMAD1 CA2 TNPO3 THOP1 PCBP1 TSPAN9 TIMP3 KIF23 VAMP3 RNF223 WDR19 LRRC57 EPRS1 BLVRB DCDC2 CPM CORO1B CDH1 TNFRSF12A LCA5 ABCB4 CAPNS1 TPI1 ARF6 FKBP4 VDAC2 FDPS AP3D1 DPEP1 PSMB3 SCAMP3 SPAG1 ALDOA DNAJC5 ARF4 ARF3 FRYL IFT57 RPL12 RPL9 AP1M2 DDX17 KARS1 RAB22A ITGB1BP1 WDR1 RPL6 AP2B1 TUBB4B MACROH2A1 SCAMP2 YWHAB DYNLL1 ALDH9A1 TKT PSME2 EIF3C SNX9 RPS10 LYZ GSN CDH17 RPS18 PSMD7 ACTN4 RPS5 ZFP36L1 SAMD9L VPS37B TAOK1 HSP90B1 GNG12 ANXA3 ACSL4 VAMP5 RDH14 CRIP2 KIF3A PGK1 TINAGL1 ANXA8L1 KTN1 RAB35 RP2 ITGA2 KRTCAP3 GNAS TNPO1 CIB1 ARHGAP1 CAPG PTGFRN PSMB4 VPS37C TTC7A CYRIB EIF2S1 ATAD5 KCTD14 CLDN6 MOB1A STEAP2 EZR CDC42 NRP1 ARRDC1 GGT1 SNX27 ITGA5 NDRG3 ESYT1 PARD6B IFT54 PEF1 RAB10 RAP1B HSPA2 SHMT1 CD44 NSFL1C APRT TSLIG3A MICALL1 CD74 PARK7 STK24 SIRPA EIF2B2 EIF5A PVR TUBB AP1G1 MAP2K4 FABP3 DYNC1H1 YWHAZ COPA MYO5C DSP ALDOC TYK2 NOP58 GK5 DNAJA1 SPTAN1 EEF1D GNA13 BAIAP2 IFT80 ITGA1 RPL5 BSG CPNE3 CAPN2 ACLY RAN PTPRB PRKCD SHOC2 PTPN6 PCDH7 DNPEP XPO7 DARS1 CSE1L PIP5K1A GPC1 IDH1 IARS1 LAMA5 NQO1 ITGB4 EIF3M ACAT2 PSMA6 PRKAR1A CLIC4 EPHB2 IST1 ZC3HAV1 SFPQ SH3BGRL2 RAB2A PSMA3 ABI2 RTCB ARAF ATP5F1B SCYL2 EIF3F SERPINE2 PTPN13 CLIC3 PCMT1 UBXN6 PABPC1 CKB VPS4B EVA1A TTLL12 ARL3 AK1 EXOC7 RPL14 TTC21B PICALM UNC45A IFT81 MVB12A ARPC5L SDC4 ADAM10 CD46 RAB34 CASP10 CCDC34 RRAGB PSMC6 WDR35 NRP2 CAPN1 ERGIC1 HPN LTF MUC16 VPS26A RAC1 NT5E ACTR1A PRKCZ AKR1A1 SLC23A2 ZNF770 ESYT2 ABCE1 VAMP8 CSNK1A1 ARPC4 NINJ1 CPNE1 GALK1 TJP2 ULBP1 P4HB EEF1G OAS1 DBI GNG2 NAMPT FOLR2 CDC37 VPS28 PSMC1 PI4KA FBP1 CD47 SRP68 DIP2B EEF1A1 CDH2 RPN1 NUDT14 KRIT1 EHD3 FLOT2 SLC12A7 CCNY UMPS RUVBL2 ATP6V1D ABCC4 TUBA1B PDCD6 LRRC8A ITGB3 CDC50B KPNA4 LGALS1 ANXA1 SEMA7A HSPA4 PAICS ARL6IP5 UBE2M SH3BGRL3 ADK ACTB RPS12 DENND3 MFGE8 GLG1 PHGDH SLC1A1 LIMA1 LAMP1 MISP STX2 PSMB5 HPRT1 TRIP10 SF3B1 IFT56 ATP6V0D1 COPG1 IGSF8 TUBG2 TRIM23 SNAP23 BAG5 PALM3 PLEK2 SNF8 ATP6V1E1 ENDOD1 ERBIN M6PR SLC2A1 CPNE8 HTRA1 LDHB EIF5 SLC1A5 FN1 SERPINB1 FAT1 CD70 TMC5 SERINC3 NPC1 DSG2 PLXNB2 CCT2 GLIPR2 RHOG LANCL1 RPL13A RPL15 KIFBP PATJ CTNNB1 SRI PLS3 CYB5R3 CARS1 CORO1C GNG5 GPRC5A EEF1E1 DYNC2LI1 NT5C2 IGF1R DDAH1 CD55 RBBP4 ACACA TXNIP PI4K2A CTSD EFR3A SLC44A1 PSAP TUBB4A PLCB3 PLXNA3 ATIC UCHL1 RAP2C SYTL1 PRDX6 PFKP DPYSL3 PSMA2 PLEKHO1 SIK3 CLDN4 KRT10 KRT18 RPS7 LOXL2 ARL15 C6orf132 LTA4H CALM1 ADSS2 GNAI3 HNRNPA2B1 CCT3 RPS17 MEMO1 SLC3A2 SDCBP SLC44A2 RPS20 SLC52A3 YWHAG ENTPD3 CLDN3 CNP PSMB1 RTN4 XYLT1 NECTIN2 TMC4 USP5 TSPAN6 YWHAE RDH11 SCARB1 CSTB CTNNA1 HGS NHERF1 ARPC1B PAFAH1B2 TM9SF2 RACGAP1 PREP G3BP1 RAB3D MYO1B ADGRG1 ARHGAP28 USO1 EXOC4 LAMC1 CAP1 BABAM2 IQGAP1 CAB39 RAB14 XPO1 SBF1 SFN ATP8B1 CDK14 CLDN12 LGALS3 TUBB6 CYFIP1 IFT20 EPCAM PLPP1 RHPN1 CLDN1 PPA1 SCFD1 TOM1 TUBB2B PLD1 PTPRA CD63 NACA DCXR FCHO2 PSMC4 ABCB11 PPP1CB ATP1B3 CYBRD1 PSMD14 PDIA3 STXBP5 TBC1D10A TIMP1 CD151 PHACTR4 TRMT112 A2M MYO6 ANXA2 WNK4 FLOT1 CARMIL1 SLK NPTN GNAQ COL12A1 IMPDH2 RAP1A BRK1 ISG20 PLCD1 SLC6A8 EIF3A BLVRA IDE ZDHHC5 TNRC6B ABI1 NANS TJP1 KRT19 G6PD STX7 RAB23 PRPSAP2 MARVELD3 TM9SF3 GRK6 TIGAR ACTR3B RIPOR1 RHOF ABHD17C PALS1 SNRPD1 GPRC5B NCKAP1 RAB5B CAV1 CTDSP1 DPP3 MYO1C NOD1 HNRNPU NAPA ILK TMCO1 ENPP1 HNRNPL PPP2R2A TSPAN8 MINDY1 CKAP4 EDIL3 MSN NXN STXBP2 DPP4 RIDA KRT1 TRIM25 VCL EXOC6B H2BC14 SLC39A4 LGALS9 DNASE1L1 NAA10 EPB41L1 PAFAH1B3 ITGA3 AP2M1 WASF2 HSPA5 CLIC1 SLC44A4 PPP2R1B EVA1B PSMC5 SLC7A5 PLEC HSPH1 TULP3 DNM2 RHOC HSPD1 PITPNB TUBA4A GAP43 ILF2 ATP6V1B2 CMTM6 ME1 PRDX2 VDAC1 EXOC5 CLTC CNNM4 LLGL2 PNP HNRNPA1L2 GNB2 TTYH3 PSMB2 NPC1L1 BRS3 LGALS3BP RHEB TMEM43 GCN1 OLA1 VAMP7 PDIA6 LLGL1 H2AC20 CRKL ARHGAP18 PROCR SCAMP1 UBA7 HRAS CLIC2 BROX DYNC1I1 NCSTN S100A6 TRA2B ATP6AP2 PLEKHO2 MARCKSL1 COMMD9 ABHD14B ENOPH1 SLC6A6 PAK2 KRAS ALDH3B1 EIF2S2 VAT1 VARS1 PPL TXN RIPK3 ETF1 RPS2 PSMD11 DDX10 TRPA1 COPB1 COPB2 EIF2S3 RNH1 PLD2 CEACAM1 ANXA4 STC1 ICAM1 RAB8B RPS3 SPR STX11 COL5A1 PSMD3 NARS1 SERPINH1 STK11 VIM AHNAK UBTD1 CCM2 MTPN NCR3LG1 MYL12B EIF6 SULT1A1 CCT6A PPP1R16A PGLS MAPKAP1 IFT122 PPIA GSDMD UFD1 ASAH1 FTL TNS1 SLC35F6 S100A10 EPS8 MYO1E STK10 RAB1B CISD2 PSEN1 SERPINE1 NPEPPS PLAU TCP1 HYCC1 ANXA10 PSME1 RPL24 KPNB1 CLDN7 RPSA PSMD1 EXOC3 RAB18 RAB1A LAMP2 HSPG2 SMAD3 FBL CAD TSPAN1 MMS19 STK25 ALB TWF1 DBNL SLC12A4 AHCYL1 WARS1 MUC1 RAB8A YWHAQ MACC1 PRPS1 RPS11 PGM1 CAB39L GNA11 ARL6 TGFBI PFN2 EIF3L SACK1B TLN1 STX3 RAB7A RPS25 AIDA S1PR1 GOLGA7 BBS1 SLC5A6 SYNCRIP PTBP1 FSCN1 CRYAB TBCD LYN NOTCH2 HSP90AB1 CHP1 CCT4 SRC IFT22 NUCLEOLIN H1-4 AHCY RPL7A KRT8 STIP1 SQSTM1 CCT5 UGP2 PSMA8 EIF5B MTHFD1 OXSR1 MAP4K4 TAGLN2 CAND1 SERPINB6 GIPC1 HSPB1 ABRACL CAPZA1 ALDH1L1 ISG15 RPS3A TMOD3 CSNK1G1 PRPF8 CDC50A ACTR1B FLNC PKM VNN1 WDR48 FLT1 NME1 LAP3 PSMA7 ARHGDIA CHMP5 ANXA13 TUBB3 MYH9 BID DYNC2H1 TPM3 TES SNX18 CD2AP FASN MAEA CYSTM1 RPL18 SERINC1 TPT1 GPRC5C SERPINB8 STXBP1 RHOB LRATD2 CTNNA2 KRT9 FLRT2 MDH1 HMGCS1 ACTC1 RHOA RAB11B CSNK2A1 NF2 AP1B1 PPIB VCP HSD17B12 ACAT1 RAB5A IPO7 CD82 EFTUD2 FLAD1 PGAM1 UBE2D3 YES1 RPL3 DPYSL2 ACY1 VPS35 SLC38A1 SRM ATP1B1 PLXNA4 CD109 DDX3X TF KPNA6 NIBAN2 ATP1A1 SLC1A4 CAMK2D SELENBP1 C2orf72 EXOC8 HNRNPD HSP90AA1 PCBP2 GPI SND1 LRRC8C PFKL EPS8L2 RSPRY1 BAIAP2L1 NAP1L4 HSPA8 ACTR2 ACTN1 ENPEP TWF2 CFL1 CTH MAPK1IP1L KIF5B DDX1 DDX39B ACTG1 DOCK9 KRT2 SLC12A2 EPN3 RAB3GAP1 CAPZA2 TSG101 PBDC1 CAPN5 PRKCI PTGR1 SLC16A1 ITGB1 IFT46 F2RL1 IFT74 RPS4X TM9SF1 GFPT1 PSAT1 GLRX3 RPS9 AFDN IPO5 YWHAH ANXA11 GAPDH EGFR EHD2 WASL RDX CHMP2A EHD4 ACO1 WASHC5 SH3GL1 ITGAV UEVLD SPTBN1 FAM234A RPL10A RPS8 COL17A1 SNRPE ANXA5 THBS1 RALB MYBBP1A OSTF1 GNPNAT1 TPBG PDCD10 KIFAP3 BCAM EEF2 EPS8L1 MROH1 ANO6 RPS16 GK CDH3 RARS1 SLC4A7 UTRN CYFIP2 SLC5A3 EIF3B ARPC2 FLNB CA12 SERINC2 IFT172 UBA1 TPM4 ISOC1 PANX1 CPD UBR4 BCAT1 ASNS DCTN2 AARS1 KRT86 RACK1 PLA2G7 PSMC3 RRP12 COBLL1 C1orf116 GXYLT1 SLCO1A2 PLXNA2 EIF3E BBS7 GLOD4 COBL ARL8B IFT27 FERMT2 RPL23 TBC1D10B CANX PCNA GNB1 SLC38A2 HMGB1 COPS4 NDRG1 PSMC2 CMPK1 FLNA EIF4G1 RUVBL1 EHD1 NAP1L1 ALDH1A1 RGS17 AHNAK2 ANXA7 MYO1D PIP4K2A CFL2 AP2A2 S100A11 RPL10L CBS SLC7A1 AGRN HYOU1 SH3BP4 HAVCR1 PTPN21 BZW2 PDCD6IP GMFB MYOF RPLP0 OSMR UBE2L6 CCN1 ACOT7 SOD1 RNPEP CCT8 RPS23 NAPG STOM SLC38A5 SEC23A LACTB2 VASP PLS1 GSTP1 USP14 STXBP3 PSMD2 TNFAIP2 ITCH S100A4 MYH14 TMPRSS11E PRDX1 GSTO1 RANBP1 RAB11FIP1 CAV2 OTUD7B RPL7 PTK7 UBA5 UGDH DYNLRB1 CAST H3-3B VTA1 PALM2AKAP2 IPO9 SCRIB CAVIN1 SEC14L2 RALA PGD PSMD6 EEF1B2 MYO18A PLAT RASA3 CHMP4B RSU1 GDI2 XPNPEP1 ARCN1 RAB25 MX1 GLTP TSPAN14 TFRC RHPN2 ARPC3 ACP2 SSB DLG1 TUBA1A CAPZB GFUS COPS3 GNAI1 EPB41L5 RAP2B BZW1 RAB21 CDK5 BST1 CD59 PEBP1 FLII TMBIM1 EPHA2 TRADD RAB5C CCNYL1 GUK1 TNFAIP8 TPRN SLC35F2 CLU PSMD13 LMNA HEATR5A ATP2B1 EXOC1 ITGA6 LASP1 RRAS ATP6V1A LRRC1 CNDP2 LAMB1 KBTBD2
Column: oncotarget-07-19709-s002.xlsx-Table_S1-Unnamed_1
Caption: some similarities (356 proteins), as well as unique protein characteristics (Supplementary Figure S4, and **Supplementary Tables S1**)

Genes (148): IFT80 CDC50B ENPEP GLTP SHOC2 GK5 COL17A1 COBL SBF1 CD55 LRRC57 NAPG UBTD1 RDH11 ALDH1A1 EIF5B RIPOR3 NQO1 ACTC1 SH3BGRL3 STK10 KBTBD2 TULP3 PALM2AKAP2 PRKCD CHMP4B RHPN1 MAPK1IP1L RIDA HSPA2 TRMT112 DYNC2H1 CCDC34 C6orf132 CDK14 GLOD4 ITGB1BP1 SLC39A4 CLIC2 PAK2 SOD1 SLC12A4 ALDH3B1 LGALS3BP SNRPE WDR48 VAT1 TBC1D10B ZNF770 ANXA10 SERINC2 UBXN6 TRIP10 CLIC1 KRTCAP3 GPRC5B PTPN6 IST1 ARL6 GAPDH EPB41L5 RAC1 RIPK3 GALK1 SRM CPM SNF8 PRKCZ C1orf116 ATP1B1 CNNM4 HRAS OTUD7B SYTL1 MAPKAP1 FTL SCAMP1 PTPN21 ARHGAP28 STXBP2 EEF1E1 ABHD17C LRATD2 SH3GL1 TUBB2B KRIT1 CISD2 IFT74 KRAS NANS MAEA UFD1 TTC21B VNN1 ABI2 SQSTM1 MARVELD3 RHOC PLEKHO1 STK11 TLNRD1 ARL15 EIF6 DCDC2 VAMP5 TUBG2 EPHA2 PIP4K2A CORO1C TM9SF1 PSMD1 BAIAP2L1 IFT122 MISP SCAMP2 NUDT14 SLC52A3 DDX39B TPM3 CCNYL1 PTPN13 GRK6 ARHGAP18 SMAD1 RNF223 STK25 MICALL1 GPRC5C CTDSP1 CPNE8 EPS8 COMMD9 ABCE1 FCHO2 SNX18 ALDH9A1 TPRN SNX9 KCTD14 GNG2 RAB8B AIDA SACK1B PPIA PHACTR4 DDX10 NF2 LACTB2
Column: oncotarget-07-19709-s003.xlsx-Table_S2-Unnamed_1
Caption: (356 proteins), as well as unique protein characteristics (Supplementary Figure S4, and Supplementary Tables S1–**S2**)

Paper: PMC4991413
